Paper: PMC8760687
Gene lists read by software from the paper's tables and supplementary files (Rummagene). Names were converted to human gene symbols, whatever the organism studied; row order is not kept.

Column: v1.xml-Table_1-protein
Genes (45): AKT1, BCR, CAD, CAMKV, CASK, CCNH, CDK5, CHEK1, CSK, CSNK2A1, CSNK2A2, CSNK2B, DDR1, EIF2AK2, ERBB3, EXOSC10, GAK, GNE, GRK6, HK2, HSPB8, ITPK1, MAGI3, MASTL, PFKM, PFKP, PIK3R4, POLR2A, POLR2B, POLR2C, POLR2E, POLR2G, POLR2H, POLR2L, PRKACB, PTK2, PTK7, RIOK1, STK25, STK26, TAF9, TK1, TRIM27, UCK2, WNK1
